Paper: PMC2923625
Gene lists read by software from the paper's tables and supplementary files (Rummagene). Names were converted to human gene symbols, whatever the organism studied; row order is not kept.

Column: pone.0012274.s006.xlsx-Jacox_supplement_tab-gene_name
Caption: P1 and P2 promoters are similar (Figure S2). All expression values are reported in **Table S1**  All expression values and entropy scores.(0.42 MB XLSX)  Click here for additional data file
Genes (1341): SPANXA2, UBAC2, CYP26A1, LRRC49, ACSL6, MAPKAP1, LIPA, MLC1, SMIM43, KIAA0319L, LNX1, ANO1, ARHGDIB, KIF6, TPST2, PLEC, ASB15, SARDH, TSPAN4, TMEM237, RIMS2, SRI, LSM1, DCX, TBC1D1, MACROD2, LIMK2, ZNF585A, ABL2, SHROOM4, SARS2, APBB2, THOC5, ASCC1, CASP2, NEB, GALE, TRIM5, ARMCX4, CTDNEP1, HOXA9, CSAD, IL33R, TIPARP, ERLIN2, CELSR3, PES1, CHST4, TMUB2, DNAH3, FXYD2, BLOC1S1, EFCAB13, VSIG8, SNX16, TRAK1, BCOR, DZIP1L, BDH1, FREM1, SHTN1, NR1I2, PRUNE2, NUCB2, SLC36A1, CA3, ASB5, DPF3, DNAJC28, ERG, EPB41L4A, HSPD1, TCEAL1, TANK, KAZALD1, SLC43A3, LTF, MYO1B, C1orf87, SNAP91, ELOVL5, PCDHA1, NBR1, CEPT1, MTAP, EBP, CIT, TPM4, UBE2C, PDZD4, TMEM18, KCNAB2, NBPF1, FSBP, NKIRAS2, KLHL13, HSPA12A, GOLM1, GLT8D1, ARHGAP45, TTLL9, EIPR1, STAT4, TMCC3, SIK3, ATP6V1H, SYTL2, TIMD4, PEMT, CSRNP3, TPM3, DRC9, TMEM64, ATP2C2, CCNB1IP1, METAP1, INO80C, FGD3, PRKCE, FAIM, ATP8B4, VEPH1, ELF5, TP63, TSEN2, C20orf141, CIDEA, EGFL7, TNS1, DEPDC7, AFP, RGMA, EOLA1, WDR81, HIF3A, SLC29A1, VEZT, ZBTB16, MTUS1, PLB1, LYNX1, DMKN, RTBDN, ZNF641, C10orf90, HAS3, ING1, TNFSF4, CCDC78, FCHSD2, GSTM2, MPP4, NAALADL2, KIAA1217, ITGB1, GCK, MITF, PROCA1, USP2, PPT2, ADPRHL1, OAZ3, PPP1R12B, PKLR, ACIN1, ITPRIP, SMARCAD1, EPS8L1, RPS27L, STX4, ENPP2, CHD9, GPR161, HMBOX1, PHYH, PMF1, CTNNA1, CORO7, CSMD3, NFE2, FBXO5, SLC24A4, NCOA4, C1orf94, GRAMD1A, GPM6B, ARHGEF1, SLC37A1, ADARB2, HIKESHI, POLR3C, TES, ZC3H14, TJP3, LYPD6, HSD17B4, SGK3, MIB1, DDC, CLDN18, SOCS2, BCL2L1, KCNJ1, YJU2B, CYP2A7, CA13, PCDHGA1, CISD1, RUBCN, COL22A1, CCSER2, TNPO2, P2RY2, CNTNAP2, STARD8, CAPG, USP54, DLGAP1, DHX30, SPAG1, DEUP1, CARD14, PRSS2, BACH1, PLXNB1, CYP3A43, ORMDL3, UBXN11, SLC12A6, ZZZ3, ABAT, MPG, GABPA, TNFAIP3, GATA4, SHROOM3, DIXDC1, CNTN1, ULK4, STRA6, TNFSF13B, NEIL1, PRORP, GTF3C2, ADK, CORO2A, PIP5K1B, SERPINB7, SEMA3D, CD86, DPY19L3, CBS, TOLLIP, SLC1A5, STARD3, DHX34, PNPLA1, SPTBN1, RAB3IL1, HEPH, NT5C3A, DBF4B, TADA2A, MYT1, ASB11, SLC17A3, HBA1, RPL23, PCED1A, WIPF1, SPART, NNT, KCNE1, RAP1GAP, TARBP2, NOX5, CCNY, NOL4, DAAM2, LRSAM1, MBNL1, ZBTB38, GALK2, KCNK2, RGS3, TAF9, PTGR2, CASP7, ZNF83, TRIM6, ATP10A, TTC23, NDUFAF3, GAB3, ARID5B, RAD54B, AS3MT, CDKN2A, IPO11, NAA35, ATP13A1, PACRGL, A1BG, SFXN4, RAI14, BAG5, TPBG, ARHGAP24, POC5, THRB, PARP15, MARK2, INSC, ZNF385A, CAPSL, MOB4, RAB23, CFAP91, MBNL3, CKLF, CLK4, KLK10, BAZ2B, CLIP4, COL9A1, OTOR, PIK3CG, SYNPO2L, INKA2, EIF3D, SERPINA10, CFAP45, HLA-B, TBX19, GORASP1, CHAT, EXOC4, CFAP161, KCNMB2, RNPS1, DYNC1I2, CDK11B, ARHGAP20, STAMBP, SCN7A, TTC4, URI1, PLD5, ATAD2, GMPR2, PHACTR2, TEX28, FER, SLC16A7, KLC4, SON, TFEC, RDH13, ENSA, NUP155, NUDCD1, HLA-C, LILRA3, TRA, DMRTC2, PALLD, ZFP41, PTPN6, MME, TGIF1, NCKAP5, RHOBTB1, NDUFAF6, RARA, NETO1, SCML4, MEF2B, GHRHR, KIF2C, HEXB, MTIF3, SREK1, ST3GAL4, CCDC121, MLIP, NFS1, ZNF574, SDF2, DMTN, KIF26B, GSTZ1, PDGFRA, SVIL, RASAL2, DHRS4, POFUT3, NDRG2, EXOC6, SYNJ2, SLC16A5, SPRR2D, CEACAM21, XAGE3, CDK19, APLF, MGLL, SC5D, ZCCHC17, NME2, KSR1, TC2N, TMC5, DEDD2, IKZF1, LILRB3, MAT2B, ZNF337, AKAP12, ELMO1, TUBGCP2, GPRC5C, CLDN14, AGL, PRSS50, GFUS, SLC1A2, RNF183, SPACA9, GGTLC1, USP39, MAD2L1BP, FERMT1, LAX1, POLR2J2, CEP63, WDR1, POPDC1, PLS1, DIS3L, ZNF576, LDLRAD4, COQ10A, NEU4, PDE1C, LZTFL1, ZNF565, CDH4, GOLGA3, PI4KB, SLC5A12, ANKRD10, TMEM170A, TAMALIN, SNX5, TOX2, MAGEA4, POLR3B, MDFI, EOGT, ARHGEF9, MCF2L, AMOT, RBFOX1, PLS3, SYNPO, ERCC6, ZKSCAN5, CMTM1, ZNF7, RSRC2, TLX2, TMEM169, GPD2, IFIT3, CDNF, DYNLL1, ZNF662, PFKP, GRB7, NR1H4, DMTF1, WBP1, ANKFY1, THTPA, GABARAPL1, GPANK1, TMOD4, KIAA0040, ADCK5, TRIM7, KRT81, SYNPR, INTS14, NSUN4, NAT1, BCL6, DAPK1, UNC13C, MX1, KIR2DL3, NR1H3, SESN1, ZBTB20, TMCC1, CACNB4, SAMD11, CARD10, FBXO7, ACAD10, ART3, DNAAF6, PTPDC1, CACNB2, COXFA4L2, TP53I11, TRIOBP, LY6G6D, BTBD3, PLEKHB1, ARHGAP9, ZNF780A, CCDC57, PRAME, RNF128, ROBO3, FCHO1, GALNT17, PDE4DIP, CLU, TCP10L, CCDC33, SLC26A6, LRRC23, PCDHGA2, MAGED1, NTRK1, SULT1A3, BANK1, LIPE, SPAG11B, LIN37, ZNF43, IPCEF1, KCNK10, LRCH4, BFSP1, CFAP298, USP1, FZD6, GPRASP3, ROBO1, NUDT6, ZCWPW1, FBXL13, OCLN, PPIG, VPS33A, OTOF, OBSCN, BICRAL, C3orf18, CCHCR1, LETM2, PACSIN1, POM121, SHMT2, NRG4, RNF14, FXYD1, BCL6B, PSPH, KCNIP3, FGF12, PTPRB, HTR2A, SLC35E2B, PROM1, SMAD1, ZNF718, AOPEP, TRIM6-TRIM34, ZNF611, SMG6, KCNIP1, IQSEC1, FAM222B, GAL3ST1, SH3BGR, PXN, LGALS8, TRABD, ACSS2, TRPM6, DUSP4, LRBA, SPEM1, PPIP5K1, STK33, UGP2, CNGA4, ZSCAN10, TARP, RHOBTB2, RPS15, HLA-DRB1, BCAT2, GLUD1, ICA1, TMBIM6, APOA1, FRMPD1, C1QTNF7, PSMB8, ZBTB37, MOB3C, ACSL5, PGBD3, AKAP7, TRPM8, CCDC68, TENM2, NET1, TP73, PIGO, BAZ2A, CTNNA2, COA6, ZNF384, CDK11A, TSGA10, BBS4, GJB1, PDE7A, HHATL, PLA2G6, PTPRR, DNMT3B, ARHGEF3, TRMT10A, PAK6, ANAPC11, LRG1, IL4I1, PMEPA1, STARD13, BNIP3L, JAML, SYTL4, TRIM2, PLXDC1, C1S, APOM, PCK2, FKBP5, NDUFS3, NIBAN1, PACSIN3, DGCR6, SGMS2, RNF217, CD80, CMIP, SPHK2, ST3GAL6, TCF12, S100A13, ABCB9, ATP6V0A4, NISCH, UBE2D3, ROR2, NMNAT2, CSH1, CLDN10, CORO6, POLR2J3, ZGPAT, HNF4A, GAB2, ZNF566, PTPA, ANO4, P2RY14, GULP1, CBX1, BCLAF1, ADGRG1, CREB3L4, HECW2, CLASP2, IFI27, WNT5B, DOK3, COL18A1, HLCS, DDX21, NUP50, SETD2, DDHD2, KLHL23, PIGW, PTHLH, RPL7, RPL8, PLAGL1, TMEM51, PDPN, TFG, RNASE4, FHL2, C14orf93, METTL21A, CLIC5, BAIAP3, ADGRL2, LIMS2, ARSG, ADGRF5, TDRD3, WSCD1, CDIP1, PTGR1, SGCD, SLC25A24, MEST, TCAIM, CTNND1, POU2F1, HNRNPK, RIPOR1, CSGALNACT1, ZCCHC2, LRRC3B, EGLN2, ATXN7L1, ZMYM6, GPR108, GLI4, NXF2, C7orf25, GPX4, ELAVL4, ALS2CL, LMO3, MAP3K13, KCNJ15, RUBCNL, TMEM176B, RAG1, ZC3HAV1, NGRN, CTNNA3, SPMIP5, PLIN5, HEMK1, HNRNPR, SEC22C, DYSF, RGS20, RAB40B, KIR3DL1, FADS2, SLC39A13, LONRF3, WSCD2, SLC16A14, ACER2, SYK, CPLX2, B4GALNT1, SLC43A1, LCK, UBAP2, SSX2IP, ARRDC4, ZC4H2, MTA3, KIF15, EIF4ENIF1, CD34, PHF3, TMUB1, RFX4, ZNF106, AMMECR1L, STMN1, ABL1, MAGED2, PITX2, NRCAM, TNNI3K, UGT1A10, PCTP, SCHIP1, SORBS1, PAN2, FGF14, ZNF639, CYREN, FOXN4, GYPA, PAK3, PRKRIP1, DIAPH3, MGAT4C, ALPL, FRMD4B, CRYBG2, C6, ANKRD44, CLGN, HSP90AA1, ALG3, ETV5, MRPL30, DDX52, ZFYVE28, CYP3A5, MRPL27, RNF4, UNC5D, FGD5, RTKN2, NELL1, G3BP2, CPEB3, FOXJ3, ESRRG, MEF2D, ATN1, ASH2L, DGKZ, IL16, GAS7, SMARCAL1, H1-8, SP2, EPCAM, ZRANB3, SH2D5, DENND2C, LYPD5, WDR25, NHEJ1, SLC7A7, SCLY, ARHGAP22, HBP1, ARHGAP19, CLCN3, PLEKHA7, SP6, RTKN, HDAC9, CUX1, LNX2, RPS10, LRRC27, KCNH2, ZNF709, KLHL3, DAZL, LINGO1, MDGA2, ATP2A1, DZIP3, AIRE, ELOC, APBA2, POP1, RO60, PREPL, APBB1, EFCAB11, MYADM, PLXNA4, NABP1, RAB37, FAR2, PWWP3B, AFF3, TCP11L1, CFAP206, PTAFR, ABCA5, MGST1, DIDO1, SPRY1, DHRS1, GREB1, GLOD5, NADK, CAPRIN1, ELF4, CLCN5, TRAF3IP2, HMBS, ECHDC1, GAS2L3, YIF1B, CDKL5, MYH9, AIMP1, GABRB3, KLRC3, WWTR1, AK3, UBXN2A, ICE2, DBNDD2, DLG4, UGT1A8, LAIR1, BMERB1, MCF2, OSGIN1, KLHL28, CLSTN3, ZNF721, ZNF559, SEC24D, LTA, ZFAND6, GGPS1, ICA1L, CBY2, TOM1L2, FGF1, CTXN3, BLOC1S6, HADH, ARMCX3, MCF2L2, GSTCD, MPP2, FAM13A, HVCN1, LMNA, PSD3, ATF7, BEND7, SIRT5, CYP11A1, LSP1, SLC6A9, TAF7L, HNRNPF, TMEM108, B4GALT4, PNRC1, EEF1AKMT1, HMGB1, TEX11, OSBPL6, RORC, ZMYND8, TSPAN8, SMC1A, C5orf24, LCTL, MAP3K19, CABLES1, STBD1, UBA1, ZFTRAF1, THSD4, LBX2, SULF1, C4BPB, MORF4L2, SPG21, CIP2A, HSPH1, ZNF644, DCAKD, MTMR10, CFLAR, CALD1, GTPBP10, CFL2, GSE1, IGSF11, DOCK8, RASSF6, C3orf52, ACVR1, OSBPL8, ANK1, CDC25C, PARP9, SEC31A, MFAP3L, RNASE2, CASP4, LYRM1, PLD3, TEF, GAPDH, JMJD1C, MIA3, EXOSC7, LARP7, HMGA1, ZNF398, BOLL, TJP1, MACIR, NABP2, CREM, HNF4G, RPL4, MTUS2, MOCS2, GART, CA10, SPHK1, CABYR, ADAMTS3, SIRT6, NARF, CAB39L, ZNF226, SPATA6L, ASB3, AGPAT1, FERMT2, ZNF395, TRA2B, DUSP10, PDE1A, FAM217A, PDE4B, RBPJ, ITGB2, LRRC20, INO80B, SRSF11, ADAD1, RANBP17, CAMTA2, DNMBP, VPS36, LYRM2, NLGN4X, GALNT15, TRAF5, TBC1D17, ZNF383, LCP1, CARF, TTLL6, CDK15, KLHL20, EARS2, PSMA1, ZAP70, SHPRH, USP30, SH2D3C, VPS35, CHL1, CALHM2, HMCN1, VPS53, BEST3, SLC43A2, TSEN34, AKAP4, MIEF2, DGLUCY, RP1, ZNF776, RIPOR2, ALDOA, MID1, PKIB, PGC, ATF3, GET1, SIPA1L2, CLDN11, CRB1, SH3TC2, HTR4, PDK2, RNF6, FAN1, SNRPG, AKAP13, SEMA6D, FLNB, PHACTR1, ZNF655, FKBP6, RPL35A, PHF8, ASAH1, TLN2, FRMD1, ZBTB45, CHD8, CHST8, CHM, DMD, PCNT, LIMD2, IQUB, RGL1, SLC39A10, HLA-DRB5, MFGE8, SAMD13, ODF2, ABHD16A, FANCD2, ZNF582, SUGCT, UACA, GGA1, ARHGAP32, SLC37A4, NCOA7, SLC8A1, NRXN3, CTDSPL2, SLCO2B1, LAIR2, PRKG1, FCRL3, C1orf198, TICAM2, UPF2, UIMC1, DCAF17, DDX19B, MOSPD3, DGKA, ECE1, PPP1R3B, LOXHD1, RASSF5, ZBTB26, AHCY, NUDT1, WDR86, FGF11, SLC35B1, ZDHHC5, SORBS2, RASSF1, IL37, LRRC34, ACOT11, PLCD1, KLK4, IDE, RDH5, MAP1LC3A, ARL6IP6, EIF4G3, XBP1, DLC1, COL4A6, ADAM7, CCR6, MINDY1, TMC6, SPANXC, ERCC1, RCC1, PRKRA, CPVL, NEDD9, CHD2, DCTN4, UPRT, LARGE2, TAGLN, CPSF3, BIRC2, EIF5, SERPINI2, ANK2, TPK1, IRF5, ZNF677, PSG6, FGR, PTBP3, PMP22, JAKMIP1, SLC67A1, DNAJA4, SPATA13, TPD52L1, PRXL2A, TMEM254, EPB41L2, NRL, C2, USP36, MIGA2, SLITRK3, EBAG9, SCLT1, ZEB1, TMPRSS6, MIA2, NELL2, TJAP1, MAP4, CLUL1, TNS3, SLC44A2, DDX19A, GALNT6, SET, ACBD5, MIS12, DTNA, CCDC197, TM4SF19, NXT2, PLEKHG6, CEP128, ALG9, PEX11G, ZFYVE1, RDH14, CA7, PARPBP, CHEK1, ZNF568, PLTP, SAMSN1, S1PR5, UBR2, PQBP1, SMAP2, KCNJ16, TMEM229B, AK5, APOLD1, LAMA3, RNF32, OR2H1, GYPB, ZNF32, PRR16, BTN2A2, TCHP, ARHGAP6, UBE2I, SERPINB2, TMEM260, KCNAB1, NEDD4L, BGLAP, PLGRKT, TNPO1, TENT5D, PCDHA2, MEF2C, STOML1, ORMDL1, SNRPN, SERPINH1, IDH1, KLK7, BDNF, FAM107A, DBI, FBXO9, SDR39U1, WDR45, SPN, STIL, CCDC88B, DRC11, EEF1A1, TMTC1, ETV1, NUP85, APTX, RPS6KC1, ZNF75A, LEPR, ATOSB, ASNS, PAIP2, MTO1, MUTYH, LRRC2, ZNF234, ERI2, MAGEB1, SLC35A1, DIABLO, YY1AP1, SMIM11, NFYC, NEK6, C6orf89, ARF1, PHLDB1, CLDN2, PLCL2, TMEM45A, KBTBD12, ZBED8L, PCYT1B, WWC2, MRO, BCAP31, BCAT1, SPATA33, NFE2L1, DENND2D, SP100, PANK2, ADGRF3, UBTF, CNTN4, NME1-NME2, HENMT1, ZNF329, MYO7B, ADAR, FAM209B, NFKB2, TRPM3, VPS52, LHX3, SPRY2, NKIRAS1, BATF2, LYPD1, ZNF518A, PIK3C2B, ANKRD12, CHST15
